Paper: PMC4696107
Gene lists read by software from the paper's tables and supplementary files (Rummagene). Names were converted to human gene symbols, whatever the organism studied; row order is not kept.

Column: 13293_2015_53_MOESM1_ESM.xlsx-List-Gene_Name
Genes (782): NDUFB11, ABCB7, APEX2, ZCCHC12, PRPS2, SYAP1, FAAH2, PGAM4, MID1, PHEX, CT55, PASD1, EFHC2, CSTF2, PBDC1, RHOXF2, SLITRK2, KLHL15, MAP7D3, GAGE10, GAGE2B, CT45A3, BEX2, NXF2B, GRIA3, TAF9B, AR, CASK, CDX4, AKAP4, XAGE1B, RPL39, NAP1L2, SRPX, CSAG1, BCORL1, NDUFA1, DIAPH2, LAS1L, MSL3, GYG2, NDP, CYSLTR1, NSDHL, L1CAM, GAGE13, HSFX2, ZNF449, TENT5D, SLC25A43, COL4A5, SCML2, ARAF, SSX5, SYTL5, HNRNPH2, CNGA2, TCEAL2, HAUS7, GPC4, CCNB3, TFDP3, RBM3, CTAG1A, CYBB, MAGEA11, MAGEA9B, SLC35A2, ZRSR2, TCEAL8, RIPPLY1, TCEAL3, PLP1, XAGE5, PLXNB3, COX7B, NR0B1, MED14, TAF1, SPANXB1, FAM133A, AMOT, MAGEB16, SLC10A3, CETN2, XAGE3, GPR34, NLGN3, RBMX2, TIMM17B, PLXNA3, TCEAL6, FANCB, RPL36A-HNRNPH2, CLCN5, ASB12, AKAP14, VSIG1, ZNF75D, VCX2, TIMM8A, EIF2S3, NKAP, ZCCHC13, MAGEE1, AFF2, CTPS2, CLDN2, TSPAN6, SMC1A, PNMA6A, POLA1, ACE2, PPEF1, CD99, AMMECR1, USP9X, ELK1, XK, RAB9A, MTMR1, CLTRN, RTL9, SATL1, FUNDC2, PCDH19, TXLNG, MTM1, CD40LG, IL13RA2, ATP6AP1, PAGE1, PUDP, PRPS1, TMEM47, GAGE12J, GDPD2, FAM47A, H2BW1, ZNF41, FGF16, RPL36A, ATP7A, CLIC2, UTP14A, GDI1, TMEM185A, MAGEA12, XG, AMELX, TRPC5, IRS4, MAGEB6, ATRX, KLHL13, FTSJ1, ZDHHC9, FGF13, CENPI, MECP2, PNPLA4, NAP1L3, DNASE1L1, MPP1, BMX, SSX2, CT45A1, PAGE5, GTPBP6, MAGEH1, SLC6A14, SHROOM2, NUP62CL, FAM156A, RAB33A, RPS6KA3, ZMAT1, FHL1, SLC7A3, TEX13A, DRP2, RTL5, BEX3, DDX3X, DGKK, IKBKG, FATE1, CMC4, CHST7, DOCK11, KCNE5, SH3KBP1, CXorf66, PDHA1, TAF7L, PJA1, P2RY8, AMER1, RADX, AKAP17A, TRAPPC2, CENPVL1, SPIN2A, KCND1, MAGED4B, AWAT1, XIAP, ZNF711, CHRDL1, BMP15, CSF2RA, MAGEA6, PHF6, EFNB1, UPF3B, ANOS1, HUWE1, FAM50A, THOC2, ARSH, MXRA5, ATP2B3, DMRTC1B, SEPTIN6, CUL4B, POF1B, MID2, ATP11C, KIAA1210, BRS3, DENND10, SUV39H1, PWWP3B, MAGEE2, DHRSX, GAGE2D, MAGEB10, SPANXN5, ADGRG2, ZC3H12B, DNAAF6, RP2, GPRASP3, SPANXA1, MAGEA8, RTL3, CCNQ, ZBED1, GUCY2F, PAK3, GAGE2C, S100G, EDA, UBL4A, GPR174, PGK1, STEEP1, RENBP, PHKA1, EOLA1, ZBTB33, HDAC6, TMEM31, ZNF81, USP51, SPANXN2, RNF113A, CCDC160, FMR1NB, MID1IP1, PAGE2B, RBBP7, ARL13A, VEGFD, CT45A6, YY2, SMARCA1, ZNF275, BEX5, GNL3L, CXorf38, DDX53, TMEM187, ELF4, VCX, NXF2, IL1RAPL1, MAGEC1, IL2RG, VMA21, GAGE2A, WDR44, FAM120C, MAGT1, ARMCX3, LANCL3, RLIM, ARSL, HTR2C, ZXDB, ARMCX1, DCX, RTL8A, NAA10, XKRX, CA5B, CCDC120, NHS, PLP2, P2RY4, OFD1, ATXN3L, ARMCX4, VCF2, TGIF2LX, RPGR, AIFM1, RTL4, HSD17B10, PDK3, TBL1X, TLR7, TNMD, SPANXN1, PCSK1N, F8A3, NXF3, COL4A6, SPANXN3, TENM1, GAGE4, PNMA5, AP1S2, ARMCX2, FAM199X, EIF1AX, GPKOW, PLAC1, RPL9, HCCS, NOX1, ZNF674, PDZD4, DCAF8L1, TKTL1, SPIN3, FAM47C, XPNPEP2, STK26, HDX, HMGB3, SLC25A53, PPP1R3F, CT83, PLS3, P2RY10, RPL10, AGTR2, DUSP9, SMIM10, LRCH2, PHKA2, GPR143, MAGEA10, ZDHHC15, SHROOM4, XAGE2, RTL8B, SMIM9, VBP1, RAB41, GAGE8, RTL8C, TCEAL7, FRMPD4, FOXR2, RAB40A, GPR119, MBTPS2, TEX28, FRMD7, MAMLD1, PNCK, DLG3, ZIC3, KIF4A, SLC25A5, PORCN, POU3F4, ASMTL, LPAR4, ARMCX6, PRRG1, ASMT, RPS4X, OGT, EOLA2, MORF4L2, SNX12, RAB40AL, CCDC22, EGFL6, GABRQ, MAOA, MOSPD2, SPANXN4, SRPK3, CXorf49, TRO, GPRASP2, GPRASP1, WDR45, CT45A2, GAGE12I, TBC1D8B, CPXCR1, FAM156B, TSC22D3, SYN1, ARMCX5, SERTM2, UBQLN2, WNK3, CFAP47, MAGED2, BCLAF3, GJB1, GPR50, ZXDA, GPR173, KRABD4, USP27X, GPR101, TSR2, SSX4, PRDX4, MAP3K15, AWAT2, CXorf65, MAP7D2, HSFX1, SLC25A6, RHOXF1, TEX11, GAGE7, TREX2, SASH3, SHOX, MAGEB3, SLC16A2, LHFPL1, TMLHE, USP11, PIN4, STAG2, BCOR, PCYT1B, CT47B1, PAGE3, GAGE12E, HTATSF1, TCEANC, BRWD3, SAGE1, H2AP, CITED1, OPN1LW, VAMP7, ATP6AP2, SLC9A6, PSMD10, FGD1, BEX4, EDA2R, NKRF, SOX3, BEX1, MAGEB1, SLITRK4, TSPAN7, GABRE, MCF2, PABIR3, SLC9A7, IDS, OTC, F8, KDM5C, SSX1, ZNF185, CAPN6, DMD, AVPR2, ZNF630, PIR, CHM, F9, SAT1, RAI2, ESX1, GRPR, SPRY3, RBMXL3, NUDT10, FUNDC1, SSX4B, DIPK2B, TMEM164, HMGN5, ASB11, GAGE1, LDOC1, GRIPAP1, CSAG3, ZFP92, SH3BGRL, CDKL5, HS6ST2, TCEAL4, MAGED1, ARR3, PRRG3, KDM6A, GAGE12F, CHIC1, MTMR8, SMPX, GPM6B, ENOX2, RBMX, CACNA1F, RAP2C, MAGEC3, NLGN4X, ARMCX5-GPRASP2, GABRA3, ABCD1, YIPF6, PRR32, GATA1, TMSB4X, PABPC1L2A, ARSD, KLHL34, IL1RAPL2, ARHGEF6, DCAF12L1, RAB39B, PAGE4, ERCC6L, MAGEA3, NXT2, ALG13, ZCCHC18, FAM9C, TASL, H2BW2, UBE2NL, GCNA, MAOB, IL9R, TRMT2B, PCDH11X, PPP1R2C, SYTL4, CXCR3, PPP4R3C, SLC6A8, IRAK1, SUPT20HL2, ARHGAP6, UPRT, DYNLT3, DUSP21, RS1, TIMP1, PDZD11, SH2D1A, VGLL1, KLHL4, WWC3, MOSPD1, TSPYL2, MAGEA2, ZNF182, MBNL3, TFE3, CSAG2, MAGEA1, USP26, GAGE12B, MAGIX, H2AB2, SPACA5, DACH2, FAM9B, SMS, ZFX, CYLC1, TCEAL9, ALAS2, VSIG4, TMSB15B, APLN, SERPINA7, SLC25A14, SOWAHD, BTK, TMEM35A, TAB3, STARD8, WAS, C1GALT1C1, BEND2, IQSEC2, FAM47B, IGSF1, MORC4, CD99L2, CTAG2, HCFC1, SPANXC, DMRTC1, OCRL, CT47A1, SYP, PABIR2, MMGT1, FAM3A, UBE2A, FTHL17, JADE3, CFP, PPP2R3B, NYX, TEX13B, MTCP1, MAGEB18, RAB9B, GSPT2, OPN1MW, RBM41, NUDT11, SPIN2B, UBA1, DCAF12L2, FOXO4, WASHC1, RRAGB, ADGRG4, LAGE3, TBX22, RGN, PHF8, GAGE12D, RHOXF2B, SPIN4, OTUD5, IL13RA1, ITM2A, LOC100533997, OR13H1, FOXP3, INTS6L, STS, MAGEB2, NALF2, ARHGAP36, LAMP2, DCAF8L2, RPS6KA6, MAGEA9, GAGE2E, CXorf58, GLRA2, SSX7, TLR8, GLUD2, RIBC1, OTUD6A, BGN, PNMA3, REPS2, GK, SCML1, ATG4A, BCAP31, SSX3, KLF8, PABPC1L2B, FAM9A, PIM2, CXorf51B, EBP, VCX3B, H2AB3, GPC3, ZNF280C, CRLF2, RBM10, ACTRT1, NONO, MAGEB4, RPA4, MAGEC2, ITGB1BP2, GLA, ATP1B4, SSR4, CDK16, ASB9, ACOT9, GEMIN8, PRAF2, PRICKLE3, CT47A7, HPRT1, ARX, TMEM255A, ARSF, DKC1, OPHN1, EMD, TCEAL1, PIGA, MCTS1, ARHGEF9, CBLL2, IL3RA, PGRMC1, UXT, MSN, ARHGAP4, PLCXD1, PAGE2, ITIH6, CT45A5, TBC1D25, LONRF3, HDAC8, APOOL, MAGEA4, APOO, NHSL2, LUZP4, IDH3G, GLOD5, CRIPTO3, CNKSR2, PQBP1, PTCHD1, PFKFB1, ZNF157, DGAT2L6, PABPC5, G6PD, NEXMIF, CT47A11, GPR82, FLNA, PRKX, TMSB15A, NRK, MED12, CLCN4, RNF128, MAGED4, SLC38A5, HEPH, CT47A6, IGBP1, ERAS, ZMYM3, SRPX2, TCEAL5, BRCC3, GAB3, ACSL4, VCX3A, WDR13, FMR1, ZC4H2
